Paper: PMC10204296 (part 2 of 2)
Gene lists read by software from the paper's tables and supplementary files (Rummagene). Names were converted to human gene symbols, whatever the organism studied; row order is not kept.

Column: 13578_2023_1034_MOESM16_ESM.xlsx-Royalblue-LRRIQ3
Caption: file 8: Figure S6C and genes in each module are shown in Additional file **16**  Additional file 16: Table S2. Gene lists of all modules identified by WGCNA
Genes (69): ADGRL4, ATG101, ATP4B, CAMKMT, CENPC, CEP83, COG6, COL21A1, DAPK1, DDX17, DIP2C, DNASE1L2, FAM184A, FMO4, GPATCH1, HERC3, HS3ST3A1, IFT74, IKZF5, IRF5, KIF21B, KREMEN1, KRT23, KRTAP5-8, LIX1, LYST, LZTFL1, MAP4K3, MFSD11, MIOS, MSI2, NEK4, NUSAP1, OR1E2, OXR1, PARP8, PIK3IP1, PLEKHA3, PNPT1, POLR3E, PPP4R3B, PTPN1, RDH5, RNF138, RSF1, RTL6, SAV1, SIGLEC10, SLC16A4, SLCO4C1, SLF1, SOCS5, SP3, TAF1, TAF1A, TARS3, TCEA1, TGM1, TMEM161A, TOR1B, TRIM24, UGGT1, ULK2, USP1, VWA8, ZFR, ZNF175, ZNF333, ZNF787

Column: 13578_2023_1034_MOESM16_ESM.xlsx-Salmon-LOC339803
Caption: file 8: Figure S6C and genes in each module are shown in Additional file **16**  Additional file 16: Table S2. Gene lists of all modules identified by WGCNA
Genes (118): ABCC5, ACYP1, AIFM2, ANKIB1, AP4S1, ARAP3, ARHGAP5, ARID4B, ARV1, ATP8A2, BAD, C17orf75, CAAP1, CAPS2, CBX5, CCDC167, CCDC39, CD69, CDKN2AIP, CFAP97, CGRRF1, CHCHD6, COL17A1, COL18A1, COMMD4, COX11, CPOX, CRYBG1, CUL2, CWF19L2, DNAH7, DNAJA2, DUSP5, EHBP1, ENY2, EXOSC3, FAM149A, FAT2, FGF12, FLII, FLOT2, FOXF2, GATAD2A, GLRX3, GPALPP1, GPN1, GRP, HCFC2, HOXD8, HSPA4, HTT, IFITM10, ING2, KARS1, KCTD5, KDM4A, KIF20B, KIF26A, KLHL5, KRT12, LIPT1, LLPH, LRAT, LRRC75B, MKKS, MORN1, MPHOSPH8, MPHOSPH9, MRPL58, MTMR9, NCBP1, NME7, NOSTRIN, NSF, PDCD5, PERM1, POLR2B, PPM1E, PPP6C, PRIM1, RASSF4, RBM34, RCOR3, RFESD, RICTOR, RLN2, RPF1, SBSPON, SIRT1, SIVA1, SNX13, SPART, SPATS2, SPDL1, SPSB2, SRPRA, SUMO2, SUV39H2, SVIL, TBC1D32, TDRD3, TFB1M, TOX4, TRIM47, UAP1, UCKL1, VDAC3, WDFY2, WDR48, XAB2, XRN1, ZBTB18, ZMYM5, ZNF282, ZNF432, ZNF449, ZNF638, ZNF79

Column: 13578_2023_1034_MOESM16_ESM.xlsx-Turquoise-LMNB1
Caption: file 8: Figure S6C and genes in each module are shown in Additional file **16**  Additional file 16: Table S2. Gene lists of all modules identified by WGCNA
Genes (1230): AAMDC, ABCD1, ABHD17B, ABHD6, ABTB1, ACADL, ACADM, ACADS, ACCS, ACHE, ACKR4, ACOT9, ACOX2, ACP4, ACR, ACSS3, ACTL7B, ACTL8, ACVRL1, ADAM32, ADAM33, ADAMTS4, ADAMTS5, ADAMTSL3, ADGRL3, ADGRV1, ADH1A, ADIRF, ADPRH, ADTRP, AEBP1, AGER, AGO2, AGTR1, AHR, AIF1L, AIG1, AJUBA, AKIRIN1, AKR1B10, ALDH3B1, ALDH9A1, ALDOB, ALMS1, ALPK3, ALX1, AMBP, AMH, AMOTL2, AMPD3, AMTN, ANGPTL1, ANGPTL2, ANKRD55, ANLN, ANOS1, ANTXR2, ANXA2, AOC1, AOX1, AP1S1, APLN, APOBEC2, APOC3, APOL5, AQP3, AR, ARHGAP10, ARHGAP12, ARHGAP15, ARHGAP18, ARHGEF12, ARHGEF6, ARID3A, ARID5B, ARL15, ARL6IP5, ARMCX1, ARMCX2, ARMCX3, ARMCX5, AS3MT, ASB2, ASCC3, ASGR2, ASL, ASMTL, ASPHD1, ASPN, ASPSCR1, ATAD2, ATAT1, ATP11A, ATP23, ATP5F1C, ATP6V1B1, ATP6V1G2, ATP7A, B4GALT5, BAALC, BACE1, BATF, BCAS1, BCL9, BCORL1, BDH2, BDP1, BEX1, BIVM, BLTP2, BLVRB, BMP1, BRF1, BSPRY, BTBD19, BTBD3, BTG2, C18orf21, C1GALT1C1, C1QTNF2, C1RL, C2, C2CD2, C2CD2L, C2CD4B, C4A, C6, C6orf47, CA13, CA14, CALB2, CAMK1D, CAMK2N1, CAMK4, CAMKV, CARD18, CARMIL1, CASK, CASP2, CASP3, CASP4, CASP6, CAV1, CAVIN2, CBL, CBR3, CBX1, CCBE1, CCDC134, CCDC170, CCDC198, CCDC57, CCDC6, CCDC68, CCDC8, CCDC9, CCDC9B, CCL2, CCL26, CCL3, CCL5, CCN1, CCN5, CCNC, CCND2, CCP110, CCT6A, CD109, CD19, CD24, CD28, CD36, CD46, CD53, CD86, CDC25B, CDC42EP3, CDC50B, CDC5L, CDH19, CDIN1, CDK16, CDK5R1, CDKN1A, CDKN2A, CDV3, CEBPA, CEMIP, CEMIP2, CENPB, CEP57, CES1, CFAP126, CFAP144, CFAP44, CFB, CFTR, CHCHD10, CHGA, CHGB, CHI3L2, CHMP4C, CHORDC1, CHP2, CHRNE, CHST10, CHST4, CIAO2A, CILP, CITED1, CKMT2, CLDN23, CLIC2, CLN5, CLPX, CMPK1, CMTM1, CMTM6, CNN1, CNN2, CNRIP1, CNTN3, COA8, COIL, COL4A1, COL4A6, COL6A2, COL9A2, COLEC12, COMP, CORO1A, CORO1C, CORO6, COX10, COX7A2L, CPA1, CPA5, CPB1, CPM, CPNE3, CPQ, CPSF6, CREB5, CRIP1, CRISPLD1, CRLF1, CRYBB3, CSAD, CSF3R, CSGALNACT1, CSRNP3, CSRP1, CT83, CTRC, CTRL, CTSB, CTSG, CTSO, CWC27, CXCL2, CXCR5, CYB5R2, CYBRD1, CYP1B1, CYP27A1, CYP27B1, CYP2C8, CYP3A43, CYP4Z1, CYP7B1, DAG1, DBR1, DCAKD, DCDC2, DCLK3, DDR1, DDX3X, DDX55, DELE1, DENND2A, DET1, DGKI, DHCR7, DHRS7, DHX33, DHX35, DIAPH1, DIAPH2, DIO2, DIRAS3, DIXDC1, DKKL1, DLG3, DLL1, DMAC2L, DNAH5, DNAI4, DNAJA4, DNAJB9, DNAJC12, DNAJC24, DNAJC28, DNASE1L3, DNER, DNMT3A, DOC2A, DOCK8, DPT, DRC11, DRG2, DSG1, DTD2, DUS4L, DUSP16, DVL3, DXO, DYNLT3, E2F8, EBF4, EBI3, EBP, ECM2, EFCAB11, EFCAB6, EFNA4, EFNB1, EIF1AD, EIF1AX, EIF2S3, ELAVL4, ELP5, EML1, EMX1, EMX2, EN2, ENDOD1, ENOSF1, ENOX1, ENPEP, ENPP5, ENSA, ENTPD7, ENTREP3, EPCAM, EPHA6, EPHX2, EPPIN, ERAP2, ERFE, ERO1A, ERRFI1, ERV3-1, ESD, ESS2, ETV7, EXOC6, EXOSC2, EXTL1, F10, F8, FAABTP, FAAH, FAAH2, FABP4, FADS1, FAM110B, FAM110C, FAM114A1, FAM120A, FAM120C, FAM168A, FAM199X, FAM20C, FAM219B, FAM43A, FAM53B, FAM76B, FANCM, FAS, FAT4, FBLN5, FBN3, FBXL2, FBXO27, FCER1A, FCRL5, FECH, FEM1B, FGF14, FGF9, FHIP2A, FIBCD1, FICD, FIGNL1, FKBP14, FLRT3, FLYWCH1, FN3KRP, FOS, FOSL2, FOXA3, FOXM1, FOXS1, FPGS, FREM1, FRK, FRMD4B, FRMD6, FSD1L, FSTL4, FTCD, FUT8, FXN, FYCO1, FZD6, GABRA6, GALK1, GALNT1, GAMT, GBP1, GBP3, GCNT2, GGA3, GGCX, GGH, GGT1, GGT5, GHITM, GIMAP4, GIMAP7, GIMAP8, GIT1, GJB2, GLB1, GLB1L, GLMN, GLMP, GLO1, GLRA3, GLRX2, GLYATL2, GMPPB, GNG11, GNMT, GNPDA1, GNRH1, GPATCH4, GPC6, GPER1, GPR137, GPR176, GPR183, GPR19, GPR34, GPRASP1, GRAMD1A, GREB1, GRK6, GRTP1, GSTA3, GSTA4, GTPBP10, GTSE1, GULP1, H2AC25, H2AC6, H2AC8, H2AP, H2BC21, H3C10, H3C4, H6PD, HABP4, HACD1, HAMP, HAP1, HAPSTR1, HAUS6, HAVCR2, HBQ1, HDHD3, HEATR3, HEATR5A, HECW1, HEMK2, HERC4, HES4, HHIP, HIPK2, HIPK3, HIRIP3, HIVEP2, HLA-DMB, HLA-F, HMGA2, HMGCLL1, HNF1B, HNRNPDL, HNRNPUL2, HOOK1, HOXA10, HOXA9, HOXD10, HOXD4, HS3ST1, HSBP1L1, HSD17B3, HSD17B6, HSF2BP, HSPA6, HSPB2, HSPB3, HTR2B, HTRA3, ICAM5, IDNK, IER3, IFI16, IFI27L2, IFI35, IFI44, IFI44L, IFIT1, IFIT3, IFITM3, IGDCC4, IGFBP5, IGFBP7, IGFBPL1, IGHMBP2, IKBKG, IL13, IL17RB, IL1A, IL1R2, IL33, IMP3, INF2, INHBA, INO80C, INPP1, INSR, IPO13, IPO5, IPO8, IREB2, IRF9, IRGC, IRS1, IRX5, ISLR, ISY1, ITGAM, ITGB1BP2, ITM2A, ITPA, JAG1, JAML, JCAD, JMJD4, JOSD2, KATNA1, KATNAL2, KATNB1, KATNBL1, KBTBD7, KCNA6, KCNE3, KCNIP1, KCNJ12, KCNJ5, KCNJ8, KCNK12, KCNK15, KCNK3, KCNK9, KCNN4, KCNS3, KDELR2, KIAA0753, KIAA0930, KIF24, KIF26B, KLF8, KLHL1, KLHL32, KLHL42, KLHL6, KLK15, KMT5C, KRABD4, KRAS, KSR1, LAMP1, LAMP2, LAMTOR1, LAT, LCP2, LGALS12, LGI2, LHCGR, LHFPL4, LIAS, LILRA4, LILRB2, LILRB5, LIMD2, LIN7C, LIPC, LIPF, LIPH, LOC389831, LOXL2, LOXL4, LRATD1, LRFN3, LRFN4, LRIT1, LRP2BP, LRRC17, LRRC8B, LRRC8D, LRRN1, LRRN3, LSP1, LST1, LTB4R, LTBP3, LTO1, LY6E, LY9, LYPD5, LYRM1, LYSMD1, MAD1L1, MAFB, MAGEB1, MAGED1, MAGED4B, MALL, MAMDC2, MAML2, MAMLD1, MAN1C1, MAP1LC3A, MAP2, MAP3K19, MAP3K20, MAP3K8, MAP7, MARCKSL1, MAST2, MAX, MBD5, MBL2, MBTPS2, MCCD1, MCTP2, MDK, MECR, MED21, MEDAG, MEGF8, MEP1B, MFGE8, MID1, MIMS2, MLC1, MMGT1, MMP16, MMP9, MMRN1, MOCOS, MON2, MORF4L2, MPP2, MPRIP, MPZL2, MRGPRX3, MRO, MRPL47, MRPL50, MRPS26, MS4A4A, MS4A6A, MSR1, MSRB2, MST1R, MSTO1, MTA2, MTM1, MTMR11, MTMR2, MUC20, MUC4, MUC6, MYBPC1, MYCL, MYH1, MYH10, MYO18B, MYOC, MYOD1, MYT1, N4BP3, NAA10, NAAA, NABP1, NAGLU, NALF1, NANOS1, NAPRT, NAV1, NBR1, NCF4, NCOA3, NDUFB3, NEB, NECTIN2, NEDD1, NEDD9, NEFM, NEK1, NEU1, NFATC2, NFATC4, NFE2L3, NFKBIL1, NGF, NHLRC2, NIBAN1, NICN1, NKG7, NKRF, NLGN3, NLN, NLRC5, NLRP3, NMB, NME1, NMRK1, NMT2, NPC1L1, NPY1R, NPY5R, NR3C1, NREP, NSMCE4A, NUBPL, NUDT18, NUDT22, OAF, ODAD1, ODAD2, OGN, OR2V2, ORC5, OSER1, OSGEP, OSR2, OTUD6B, PABPC1L, PACRG, PALLD, PALMD, PAM, PANX1, PAPOLB, PARD6A, PARP9, PAWR, PBLD, PCCA, PCDH1, PCDH11Y, PCDH12, PCDHB14, PCDHB5, PCMT1, PCSK1, PCSK2, PCYT2, PDE1A, PDE9A, PDGFRL, PDS5A, PDZD11, PECR, PEX26, PFN2, PGGHG, PGRMC1, PHKA2, PIANP, PID1, PILRA, PIP4K2A, PIR, PITX1, PKD2, PKD2L2, PLA2G15, PLA2G4A, PLA2G4C, PLA2G5, PLA2G7, PLAAT1, PLAT, PLEKHG1, PLEKHG3, PLPP7, PLVAP, PLXNA4, PNMA8A, PNP, PNPLA2, POC1A, PODNL1, PODXL, POFUT2, POGLUT1, POLL, POSTN, POU4F2, PPIB, PPL, PPP1R14C, PPP1R17, PPP3R2, PPRC1, PQBP1, PRAM1, PRKAA1, PRKAA2, PRKACA, PRKCB, PRKCI, PRKD1, PRMT2, PROS1, PRPF40B, PRSS1, PSMB5, PSMB9, PSMD12, PSME1, PSME4, PSTPIP1, PTGFRN, PTPN11, PTTG1IP, PXDN, PXDNL, PYCARD, QPCT, RAB9B, RAC2, RAD51AP1, RANBP3L, RAP1A, RAPGEF4, RAPGEFL1, RARA, RARRES1, RASAL1, RASD1, RASEF, RASGRP3, RASSF7, RAX, RBM33, RBMS3, RBP1, RCAN2, RDH16, REC8, REEP1, REEP3, REEP5, RELB, RERGL, REXO4, RFX1, RFX3, RFX7, RFXANK, RGCC, RGR, RGS1, RGS19, RGS22, RHBDF1, RHBDL1, RHCG, RHOJ, RHOU, RIGI, RIN2, RLBP1, RLIG1, RMND5B, RNASEL, RNF11, RNF113A, RNF141, RNF213, RNH1, ROBO2, ROR1, ROS1, RPL23, RPL28, RPL3L, RPP38, RPS14, RPS19, RRS1, RSAD1, RSPH3, RTL8A, RXRA, RYR2, S100A14, S100A2, S100P, SAA4, SACS, SAG, SAMD9, SAMD9L, SARNP, SARS1, SCAMP1, SCARB1, SCGB2A2, SCLT1, SCLY, SCNN1A, SCNN1G, SCRG1, SCRT1, SCUBE2, SDCBP, SDSL, SEC14L5, SEC62, SEMA3C, SEMA4B, SEPTIN10, SEPTIN4, SERPINA6, SERPINB1, SERPINE2, SERPINF1, SERTAD1, SF3A2, SF3B3, SFXN1, SGCD, SGMS1, SGSH, SH2B1, SH3BGRL2, SH3GLB1, SHC1, SHISAL1, SHPK, SHQ1, SIM1, SIN3B, SIRT4, SIRT6, SIX4, SKIL, SLC11A2, SLC13A5, SLC15A2, SLC15A3, SLC16A11, SLC16A14, SLC16A9, SLC17A7, SLC17A9, SLC1A3, SLC22A3, SLC22A4, SLC25A2, SLC25A23, SLC25A24, SLC2A10, SLC2A5, SLC30A4, SLC30A8, SLC31A1, SLC35D3, SLC3A2, SLC43A3, SLC44A1, SLC45A2, SLC47A1, SLC66A3, SLC6A12, SLC8B1, SLFN12, SMARCC1, SMC5, SMC6, SMG9, SMYD3, SNAI2, SNRNP48, SNRPE, SNX10, SORBS3, SORCS2, SOX11, SOX2, SOX9, SP1, SP140, SPACA9, SPAG17, SPAG4, SPEF2, SPG21, SPIN3, SPON2, SPP1, SPPL3, SPTBN5, SPTSSA, SRD5A1, SRI, SRP54, SRPX, SS18L1, SSPN, SSR3, SSUH2, ST6GALNAC5, STAB2, STAMBPL1, STAP1, STARD5, STAT4, STAT5A, STING1, STX3, STYK1, SUDS3, SULT2A1, SUMF2, SUPT7L, SUSD1, SVOPL, SYNDIG1, SYNGR4, SYNJ2, SYNJ2BP, SYT3, SYT4, TACR2, TAF13, TAS1R1, TAS2R14, TAT, TBC1D12, TBC1D23, TBC1D9, TBL3, TCAIM, TEC, TEF, TEKT1, TENT5A, TFDP2, TGFB1I1, TGFB3, TGFBR1, THBS2, THNSL2, TICAM1, TIMD4, TIMM8A, TKT, TLCD3A, TLCD3B, TLE4, TLNRD1, TLR1, TM6SF1, TMEFF1, TMEM100, TMEM125, TMEM132A, TMEM158, TMEM177, TMEM187, TMEM204, TMEM260, TMEM273, TMEM35A, TMEM41A, TMEM43, TMEM47, TMEM51, TMEM70, TMEM74B, TMPRSS11D, TMPRSS6, TMSB10, TMSB4Y, TMT1A, TNC, TNFAIP1, TNFSF11, TNFSF13B, TNK1, TNKS, TNMD, TNNI2, TNNT3, TNP1, TNPO1, TNS1, TOB2, TOR1AIP1, TOX2, TP53I3, TP53RK, TPCN2, TPD52L1, TPM4, TPPP, TRHDE, TRIM11, TRIM2, TRIM21, TRIM22, TRIM67, TRMT5, TRO, TRPM3, TRUB1, TSC22D2, TSPAN5, TSR2, TTC38, TTLL5, TWF1, TWIST2, TXNIP, TYROBP, UACA, UBE2K, UBE2L3, UBIAD1, ULK3, UNC5B, UNC93B1, USP29, USP46, USP7, UTP3, UTY, VAMP7, VAX2, VEGFB, VEGFC, VEPH1, VIPR1, VKORC1, VNN2, VPREB1, VPREB3, VPS41, VRK3, VSIG4, WASF3, WDR24, WIPF3, WNT10B, WNT11, WNT7A, WRAP73, WTAP, XAGE2, XKR8, XPNPEP3, XRCC3, XRCC4, YIF1B, ZBED8, ZC3H3, ZC3H7B, ZCCHC18, ZCCHC8, ZDHHC12, ZDHHC13, ZDHHC14, ZEB2, ZFAND4, ZFP2, ZFP36, ZMYM1, ZMYND11, ZMYND8, ZNF155, ZNF184, ZNF20, ZNF211, ZNF22, ZNF226, ZNF254, ZNF256, ZNF257, ZNF275, ZNF286A, ZNF416, ZNF423, ZNF536, ZNF551, ZNF557, ZNF614, ZNF616, ZNF658, ZNF669, ZNF746, ZRANB2, ZSCAN31

Column: 13578_2023_1034_MOESM17_ESM.xlsx-Table_S3-genesymbol
Caption: discovery set, and 2181 DEGs were identified (Additional file 9: Figure S7, Additional file **17**)  Additional file 17: Table S3. DEGs between patients with normal spermatogenesis and spermatogenic dysfunction in the discovery set
Genes (2111): ABCA9, ABCB11, ABCB7, ABCC2, ABHD13, ABHD17B, ABHD2, ABHD8, ABTB2, ACAD10, ACADL, ACCS, ACE, ACER3, ACOT13, ACOT9, ACOX2, ACP4, ACR, ACRV1, ACSF2, ACSL4, ACTL7A, ACTL7B, ACTR2, ACTRT3, ADAM18, ADAM2, ADAM21, ADAM32, ADAM8, ADAM9, ADAMTS5, ADAMTSL3, ADAP2, ADARB2, ADCY10, ADGRA2, ADGRL3, ADGRV1, ADIRF, ADO, ADSS1, ADSS2, ADTRP, AEBP2, AGER, AGFG1, AGO3, AGR2, AGTPBP1, AHI1, AHR, AIF1L, AIG1, AK8, AKAP1, AKAP19, AKAP3, AKAP4, AKIRIN1, AKR1B10, AKR1C3, AKR1D1, AKT1, AKTIP, ALCAM, ALDH16A1, ALDH1A3, ALDH7A1, ALDOB, ALDOC, ALLC, ALMS1, ALOX15, ALPK2, ALX1, AMBP, AMIGO2, AMN, AMOTL2, AMPD3, AMZ2, ANAPC4, ANGPT2, ANGPTL1, ANK2, ANKEF1, ANKMY1, ANKRD30A, ANKRD49, ANKRD55, ANKRD7, ANKS1A, ANLN, ANO6, ANOS1, ANTXR2, ANXA10, ANXA2, AOX1, AP1S2, AP3B2, APH1B, APOBEC2, APOL5, APOM, AQP3, ARB2A, AREG, ARFGEF2, ARFGEF3, ARFIP1, ARHGAP10, ARHGAP11A, ARHGAP15, ARHGAP18, ARHGAP21, ARHGAP26, ARHGAP35, ARHGAP9, ARHGEF12, ARHGEF16, ARHGEF17, ARHGEF26, ARHGEF28, ARHGEF6, ARID3A, ARID5B, ARIH1, ARL2BP, ARL5A, ARL6IP5, ARMC2, ARMCX1, ARMCX2, ARMCX3, ARMCX6, ART3, ART5, ASB13, ASGR1, ASL, ASMTL, ASNSD1, ASPHD1, ASRGL1, ASXL3, ATAD2, ATF7, ATF7IP, ATG2B, ATG7, ATG9A, ATL1, ATL3, ATP1A3, ATP1A4, ATP23, ATP2B1, ATP5F1C, ATP6V0E1, ATP6V1G2, ATP7A, ATP8B4, ATRX, ATXN1, AURKA, AURKC, AUTS2, B3GALT4, B3GNT2, B9D1, BAALC, BAG6, BAZ1A, BCAS1, BCL10, BCL2L14, BDH2, BDNF, BDP1, BEAN1, BEGAIN, BEX1, BEX4, BIRC5, BIVM, BLOC1S1, BLZF1, BMI1, BMP2K, BOD1L1, BOLL, BORA, BRAF, BRAP, BRDT, BRINP2, BRIP1, BSPRY, BST2, BTBD19, BTBD3, BTG4, BUD13, C10orf88, C11orf71, C17orf58, C1GALT1C1, C1QC, C1QTNF2, C1QTNF3, C1R, C1orf105, C1orf159, C1orf21, C20orf141, C21orf91, C22orf31, C2CD2, C6, C8orf33, CA13, CA9, CAB39L, CABS1, CABYR, CACHD1, CACNA1H, CACNB2, CALB1, CALB2, CALCR, CALR3, CAMK1D, CAMK2N1, CAMK4, CAMKV, CAMTA2, CAPN3, CAPN5, CAPS2, CAPSL, CAPZA2, CAPZA3, CARD18, CARF, CARM1, CARMIL1, CARTPT, CASP2, CASP4, CAST, CATSPERB, CATSPERG, CATSPERQ, CAV2, CAVIN3, CBR3, CCDC102A, CCDC121, CCDC126, CCDC134, CCDC136, CCDC15, CCDC170, CCDC186, CCDC6, CCDC68, CCDC7, CCDC8, CCDC85B, CCDC87, CCDC88A, CCDC9, CCDC9B, CCHCR1, CCIN, CCL13, CCL2, CCL20, CCL26, CCN5, CCNA1, CCNA2, CCNB2, CCT6B, CD109, CD14, CD24, CD248, CD28, CD36, CD37, CD55, CD58, CD99, CDC14A, CDC20, CDC25A, CDC25C, CDC40, CDC42EP3, CDC50B, CDCA3, CDH13, CDH18, CDIN1, CDK1, CDK5R1, CDK5RAP2, CDKAL1, CDKL2, CDKL5, CDKN1A, CDKN1B, CDO1, CDR2, CDV3, CELF4, CEMIP2, CENPE, CENPF, CEP19, CEP41, CEP43, CEP55, CEP57, CEP70, CEP78, CEP85L, CES1, CETN1, CFAP126, CFAP144, CFAP263, CFAP300, CFAP43, CFAP44, CFAP45, CFAP68, CFAP69, CFAP91, CFB, CFD, CFH, CFL2, CGNL1, CHCHD10, CHI3L2, CHKA, CHMP4C, CHRM3, CHRNB4, CHRNE, CHSY1, CIAO2A, CILK1, CILP, CISD1, CITED1, CIZ1, CKMT2, CLCC1, CLCN3, CLDN23, CLEC2B, CLEC4M, CLEC7A, CLGN, CLHC1, CLIC1, CLIP1, CLIP3, CLIP4, CLK4, CLN5, CLPB, CLXN, CMPK1, CMTM1, CMTM2, CMTR2, CMYA5, CNGA3, CNKSR3, CNN1, CNOT9, CNTN1, CNTN2, CNTRL, COA8, COL11A1, COL11A2, COL12A1, COL27A1, COL2A1, COL4A1, COL4A2, COL4A6, COL6A2, COLEC11, COLEC12, COMMD6, COMP, COPRS, COPS7B, CORO1A, CORO1C, COX10, COX6B2, COX7A2L, COXFA4L3, CPA3, CPA5, CPD, CPM, CPQ, CPS1, CRACD, CREB3, CREB3L2, CREB5, CREG1, CREM, CRISP2, CRKL, CRLF1, CRLF3, CRNKL1, CROT, CRYAB, CSGALNACT1, CSMD1, CSNK1A1L, CSNK1G2, CSRP1, CST8, CSTPP1, CT83, CTDP1, CTNNA3, CTSC, CUL4B, CWC27, CXCL8, CXCR5, CXXC5, CYB561D1, CYB5R4, CYBRD1, CYLC1, CYLC2, CYP11A1, CYP19A1, CYP27A1, CYP2C8, CYP2J2, CYP2U1, CYP3A43, CYP4Z1, CYTH3, CYTL1, DAG1, DBF4, DBP, DCAF10, DCAF5, DCC, DCDC2, DCLK3, DCUN1D5, DDHD1, DDX25, DDX3Y, DDX54, DEF6, DENND1B, DEPDC7, DESI2, DET1, DHCR7, DHRS7, DHRS9, DHTKD1, DHX33, DHX35, DHX57, DIAPH1, DIAPH2, DIAPH3, DIO2, DIRAS3, DIXDC1, DKKL1, DLG3, DLGAP5, DMAC2L, DNAAF11, DNAH17, DNAH8, DNAI1, DNAI2, DNAI4, DNAI7, DNAJA4, DNAJB9, DNAJC12, DNAJC24, DNAJC28, DNAJC4, DNAJC5B, DNAL4, DNALI1, DNASE1, DNPH1, DNTT, DOCK3, DOCK8, DPT, DPYSL5, DR1, DRAM1, DRC2, DRG2, DTD2, DUS2, DUSP10, DUSP15, DUSP18, DUSP23, DVL3, DXO, DYM, DYNC1I1, DYNC2I1, DYNLRB2, DYNLT2, DYNLT3, DYSF, DZANK1, DZIP1, E2F8, EAF1, EBF4, EBI3, ECRG4, EDIL3, EDNRA, EEIG1, EFCAB11, EFCAB12, EFHC1, EGF, EHD1, EID1, EID2, EIF1AX, EIF3M, EIF4E, EIF5A2, ELAVL1, ELAVL2, ELAVL4, ELF2, ELK1, ELL3, ELMO3, EMD, EML1, EMX2, ENDOD1, ENOSF1, ENOX1, ENPP4, ENPP5, EPDR1, EPHA6, EPHB6, EPM2A, EPPIN, ERAP2, ERICH4, ERLIN1, ERO1A, ERO1B, ERRFI1, ERV3-1, ERVH48-1, ERVMER34-1, ESF1, ESPL1, ESS2, ETFRF1, ETS1, EVI5L, EXOC2, EXOC4, EXOC6, EXOSC4, EXTL3, F10, F8, FAAH, FABP4, FADS1, FAIM2, FAM110C, FAM111A, FAM114A1, FAM120A, FAM120C, FAM13C, FAM171A1, FAM181A, FAM186B, FAM199X, FAM20C, FAM216A, FAM220A, FAM76B, FANCM, FAR1, FARS2, FASN, FAT4, FBN2, FBP1, FBRS, FBXL2, FBXO25, FBXO6, FCAMR, FCER1A, FETUB, FGF12, FGF14, FGFR3, FGL1, FGL2, FHIP2A, FHL5, FICD, FIRRM, FLVCR2, FMO1, FNDC11, FNDC4, FNDC8, FOLR2, FOSL2, FOXC1, FOXJ2, FOXM1, FPGS, FRAT2, FREM1, FRK, FRMD6, FRMPD2, FRRS1L, FSCB, FSCN3, FSD1L, FTCD, FUCA2, FUT7, FUT8, FUZ, FXR1, FYCO1, G3BP1, G3BP2, G6PC2, GABRG3, GAK, GALNT1, GALNT3, GAMT, GAPVD1, GAR1, GATA6, GBP3, GBX1, GCC1, GCLC, GCNT2, GDF10, GDF9, GDPD1, GFER, GFRA2, GGA3, GGCX, GGTA1, GHITM, GID4, GID8, GIGYF2, GIMAP4, GIMAP7, GINS1, GK2, GK5, GKAP1, GLA, GLE1, GLI2, GLO1, GLRX2, GLS, GLTP, GMCL1, GMPR, GMPS, GNA14, GNAI1, GNAT1, GNG11, GNG12, GNG2, GNRH1, GOLGA8A, GORASP2, GP1BB, GP2, GPATCH4, GPC1, GPC6, GPD1L, GPIHBP1, GPR137, GPR162, GPR176, GPR18, GPR65, GPR84, GPSM2, GPX4, GPX5, GPX8, GRAMD1C, GRAMD2B, GRB14, GREB1, GRHL3, GRID2, GRIN2A, GRIN2C, GRK4, GRTP1, GSAP, GSE1, GSG1, GSKIP, GSTA3, GSTA4, GSTCD, GTF2F1, GTPBP10, GTPBP2, GTPBP3, GTSF1, GUCA1A, GUCA1C, GULP1, GXYLT2, GYPC, GZMA, H2AC11, H2AC6, H2AC8, H2AP, H2BC21, H2BC8, H4C8, HACD1, HACD2, HACE1, HAMP, HAPSTR1, HAS2, HAUS6, HBP1, HBZ, HCFC2, HDAC11, HDAC8, HECTD2, HECW1, HECW2, HEMK2, HEPH, HERC4, HERC6, HERPUD2, HGFAC, HGSNAT, HHIP, HIC1, HINT3, HIPK3, HJURP, HK1, HK2, HLA-DMB, HLA-DPB1, HLX, HMCN1, HMGA2, HMGB1, HMGCLL1, HMMR, HMOX2, HNMT, HNRNPLL, HNRNPU, HOMER1, HOMER2, HOMEZ, HOOK1, HOXD10, HOXD4, HPCAL1, HPRT1, HPS1, HPS6, HS2ST1, HS3ST1, HSBP1L1, HSD11B1, HSD11B2, HSD17B10, HSD17B11, HSD17B3, HSD17B6, HSF2BP, HSF5, HSPA12A, HSPA1L, HSPA2, HSPA4L, HSPB2, HSPB3, HSPB9, HSPH1, HTR2B, HTR5A, HTRA3, HVCN1, HYAL3, HYCC1, HYI, HYLS1, IDE, IDNK, IER2, IER3, IER3IP1, IFI16, IFI27, IFI35, IFI44, IFI44L, IFIT1, IFIT3, IFITM3, IFT172, IFT22, IFT57, IFT74, IFT88, IGDCC4, IGF1, IGF2BP3, IGFBP7, IGFBPL1, IGHMBP2, IGSF1, IGSF10, IKBKG, IL10RA, IL10RB, IL13, IL15RA, IL17RB, IL18, IL1R1, IL21R, IL32, IL33, IL5RA, IL6ST, IL7, IL9R, ILRUN, IMP3, IMPA2, INA, INF2, INHBA, INPP1, INPP4B, INPP5J, INPP5K, INSR, INTS2, IPO13, IPO4, IPO5, IPO8, IQCH, IQCN, IREB2, IRGC, ISY1, ITGAM, ITGB1BP2, ITIH4, ITLN1, ITM2A, ITPKC, ITPR1, ITPR2, IZUMO4, JAK1, JAM2, JAML, JCAD, JHY, JMJD4, JRKL, KANK2, KANSL1L, KATNA1, KATNAL1, KATNAL2, KATNB1, KATNBL1, KAZN, KBTBD7, KCND3, KCNH6, KCNIP1, KCNK15, KCNMB3, KCNMB4, KCNS3, KCTD17, KCTD9, KDELR2, KDM4B, KDM4C, KDM4D, KHDC1, KHDRBS3, KIAA0040, KIAA0586, KIAA0753, KIAA1210, KIF15, KIF18A, KIF21A, KIF23, KIF24, KIF27, KIF2C, KIF3A, KIF9, KLF3, KLF8, KLHL11, KLHL27, KLHL32, KLHL36, KLHL41, KLHL42, KLHL6, KLHL7, KLK13, KLK5, KLRD1, KNL1, KNSTRN, KPNA2, KRABD4, KRAS, KRT15, KRT23, KRT86, KRTAP4-12, KYAT3, KYNU, L2HGDH, LACTB, LACTB2, LAMC3, LAMP1, LAMP2, LAMP3, LAMTOR1, LAMTOR3, LANCL2, LAPTM4B, LARP1B, LARS2, LAT, LATS1, LATS2, LAYN, LDHC, LDLR, LECT2, LGALS3, LGI1, LGI2, LHCGR, LHFPL2, LHX2, LIAS, LILRB2, LIMD2, LIMK2, LIN7C, LIPA, LIPC, LIPF, LIPG, LMNB1, LMTK1, LNX1, LONRF2, LOXHD1, LOXL2, LPL, LRATD1, LRBA, LRCH2, LRFN3, LRFN4, LRIF1, LRIT1, LRP2BP, LRP8, LRR1, LRRC17, LRRC23, LRRC27, LRRC28, LRRC36, LRRC37B, LRRC3B, LRRC4, LRRC49, LRRC57, LRRC8D, LRRCC1, LRRK2, LRRN3, LRTOMT, LSP1, LST1, LTO1, LUM, LY6G5C, LY86, LYL1, LYPD5, LYPLA1, LYRM1, LYRM7, LYSET, LYSMD1, M6PR, MAB21L4, MACO1, MAGEB1, MAGED1, MAGED2, MAGED4B, MAGOHB, MAGT1, MAK, MAMLD1, MAN1C1, MAN2A1, MANEA, MAOB, MAP1LC3A, MAP2, MAP2K3, MAP3K19, MAP3K20, MAP4K3, MAP7, MAPK8, MAPKBP1, MAPRE3, MAPT, MARCHF4, MARCHF7, MARCHF9, MARCO, MAST2, MB, MBD2, MBL2, MBNL3, MBTPS1, MBTPS2, MCF2, MCFD2, MCL1, MCM4, MCM8, MCMBP, MCTP2, MCTS1, MDH1, MDK, MDN1, ME3, MECOM, MECR, MED26, MEDAG, METTL21A, METTL22, MEX3B, MFSD6, MGAM, MGAT4C, MID1, MIMS1, MIP, MLIP, MLLT10, MLLT11, MMP16, MMP2, MMP23B, MMP7, MMRN1, MNS1, MOB1B, MOBP, MOCOS, MORC1, MORC3, MORF4L2, MORN3, MORN5, MOSPD3, MOV10L1, MOXD1, MPP2, MPPED2, MPST, MR1, MRM3, MROH7, MRPL33, MRPL42, MRPL50, MRPS15, MRPS18C, MRPS23, MS4A14, MS4A4A, MS4A6A, MS4A7, MSH4, MSMB, MSRB2, MST1R, MSTN, MSTO1, MT1F, MT3, MTARC2, MTERF4, MTFR2, MTHFD1, MTM1, MTMR9, MTNAP1, MTRES1, MTRF1L, MTTP, MTUS1, MTX1, MUC6, MUTYH, MYBPC1, MYCL, MYG1, MYH1, MYO15A, MYO18B, MYO1C, MYOC, MYOZ2, NAA10, NAALAD2, NABP1, NACC2, NAF1, NALF2, NANOS1, NANS, NAP1L3, NAP1L4, NAP1L5, NCAPH, NCBP2AS2, NCF4, NDFIP1, NDUFB3, NECTIN3, NEDD1, NEFM, NEGR1, NEK11, NEK2, NEURL1, NFATC2, NFIB, NFKB1, NFKBIA, NFKBIB, NFKBID, NFYA, NGF, NIBAN1, NICN1, NIPSNAP3A, NIPSNAP3B, NKAPL, NKRF, NLGN3, NLRC5, NLRP4, NME1, NME5, NME8, NMI, NMT2, NOL10, NOL4, NOS3, NOSIP, NPAS2, NPDC1, NPHP1, NPM3, NPY5R, NQO1, NR0B1, NR2C2, NRDC, NRIP1, NRIP3, NRN1, NSG2, NSUN4, NT5E, NTRK1, NUDT11, NUDT18, NUDT22, NUF2, NUP155, NUP214, NUP88, NUPR1, NUSAP1, NUTM1, NXPE1, NXPH1, OASL, ODAD1, ODAD2, ODAD4, ODF1, ODF2, ODF2L, OIP5, OLAH, OLFML1, OLFML3, OLR1, OMD, OPN3, OR2F1, ORAI3, ORC2, OSBP2, OSBPL1A, OSCP1, OSER1, OSGEP, OSR2, OTUD6B, OXA1L, P2RX1, PABIR2, PABPC1L, PACRG, PAK3, PALLD, PALS2, PAPOLB, PAQR3, PAQR6, PARD6A, PARP11, PARP8, PARP9, PARVA, PAX4, PBDC1, PBK, PBLD, PBXIP1, PCBP3, PCDH1, PCDH11Y, PCDH12, PCDH17, PCDHB5, PCED1B, PCMTD1, PCSK4, PCYT1B, PCYT2, PDCL, PDE11A, PDE1A, PDE1C, PDE6A, PDE6H, PDHA1, PDHA2, PDK1, PDLIM3, PDXDC1, PDYN, PDZD11, PDZD8, PFKP, PFN4, PGA5, PGAM2, PGAP2, PGRMC1, PHF1, PHF24, PHF7, PHKA2, PHLDB3, PHTF1, PI4KA, PIAS2, PICK1, PID1, PIGV, PILRA, PINK1, PIR, PIWIL2, PKD2L2, PKIB, PLA2G12B, PLA2G15, PLA2G2A, PLA2G3, PLA2G4C, PLA2G5, PLA2G7, PLAT, PLAU, PLCZ1, PLD1, PLEK, PLEK2, PLEKHA1, PLEKHF2, PLEKHG1, PLEKHG3, PLEKHO1, PLEKHO2, PLEKHS1, PLGRKT, PLIN1, PLIN2, PLK4, PLPP6, PLPP7, PLSCR3, PLSCR4, PLXNA1, PLXNA4, PNP, POC1A, POFUT2, POGK, POLE4, POLH, POLR2D, POLR2K, POPDC1, POPDC3, POTEC, POU3F1, POU4F2, PPCS, PPEF1, PPFIA1, PPIB, PPM1D, PPM1G, PPP1CC, PPP1R14C, PPP1R17, PPP1R2, PPP1R2C, PPP1R42, PPP1R7, PPP2R2C, PPP2R3C, PPP2R5E, PPP3CC, PPP3R2, PPP6R1, PPT2, PQBP1, PRADC1, PRAM1, PRDM5, PRELID1, PRELID3A, PRKAA1, PRKAG2, PRKAR2A, PRKD1, PRKG1, PRMT2, PROK2, PROSER1, PROX1, PRP4K, PRPF40B, PRR13, PRR29, PRR9, PRSS23, PRSS3, PRSS37, PRSS55, PRUNE1, PRXL2A, PSMA8, PSMB8, PSMB9, PSMD10, PSMD12, PSME1, PSMF1, PTBP1, PTDSS2, PTGES, PTP4A1, PTPN18, PTPN20, PTPN4, PTPRE, PTPRH, PTPRJ, PTPRM, PTTG1, PURG, PXDN, PXDNL, PYCARD, PYROXD1, PZP, QKI, QRICH2, RAB21, RAB34, RAB3IL1, RAB5A, RAB7B, RAB8B, RAB9A, RABL3, RAC1, RAD21, RAD51AP1, RAD51D, RAMP1, RANBP17, RAP1A, RAP2C, RARRES2, RASAL1, RASD1, RASGRP1, RASGRP3, RASSF5, RBMXL2, RBP1, RBPJL, RCAN2, RCE1, RCSD1, RDH10, REC8, REEP1, REEP3, RELCH, RELN, REN, REPS2, RETREG1, RETREG2, REXO4, REXO5, RFTN1, RFX3, RFX4, RFX7, RFXANK, RGCC, RGPD1, RGS22, RHCG, RHEX, RHOBTB1, RHOC, RIBC2, RIGI, RIMBP3, RIN2, RIPOR2, RMDN2, RMND5B, RNASEL, RND2, RNF113A, RNF125, RNF145, RNF152, RNF183, RNF19A, RNF2, RNF213, RNF216, RNH1, ROCK1, ROPN1, ROPN1L, RPA4, RPGRIP1L, RPL26L1, RPL39L, RPL3L, RPP25, RPP38, RPS14, RPS4Y1, RPS6KA3, RPS6KA5, RRM2B, RRS1, RSPH3, RSPH6A, RTL8A, RUBCNL, RUNDC3A, RWDD3, RYR2, S100A8, S100P, S1PR2, SACS, SAMD9L, SARDH, SAT1, SAV1, SCAMP1, SCAPER, SCD, SCGB2A2, SCIN, SCLY, SCN3B, SCN7A, SCNN1A, SCO1, SCOC, SCRG1, SCUBE2, SDC4, SDCBP, SDSL, SEC16A, SEC16B, SEC62, SELENOI, SELENOP, SEMA3B, SEPTIN4, SERPINA3, SERPINA6, SERPINB1, SERPINB5, SERPING1, SETBP1, SETD3, SF3A2, SFMBT1, SFT2D2, SGCA, SGCE, SGIP1, SGMS1, SGO2, SGSH, SH2B1, SH3PXD2B, SH3TC1, SHARPIN, SHC1, SHMT1, SHOX, SHPK, SI, SIAE, SIAH2, SIM1, SINHCAF, SIRPG, SIRT4, SIX4, SKAP1, SKIC3, SLC12A2, SLC12A6, SLC15A2, SLC16A1, SLC16A14, SLC16A7, SLC17A1, SLC19A2, SLC1A3, SLC1A4, SLC22A14, SLC22A16, SLC25A10, SLC25A18, SLC25A2, SLC25A33, SLC25A51, SLC26A11, SLC26A7, SLC26A8, SLC2A10, SLC2A5, SLC2A8, SLC30A10, SLC30A4, SLC30A9, SLC31A1, SLC34A2, SLC35A2, SLC35D2, SLC35D3, SLC36A4, SLC37A3, SLC38A6, SLC38A7, SLC39A10, SLC39A13, SLC43A3, SLC44A1, SLC45A1, SLC46A3, SLC66A2, SLC67A1, SLC6A12, SLC6A13, SLC6A5, SLC71A1, SLC7A7, SLC7A8, SLC8B1, SLCO1C1, SLCO2B1, SLTM, SMARCD3, SMC5, SMCP, SMIM2, SMO, SMOC2, SNAP23, SNCAIP, SNRPE, SNTA1, SNX22, SNX9, SOCS7, SOFU1, SOHLH2, SOSTDC1, SOX30, SOX5, SOX9, SP1, SP140, SPA17, SPACA3, SPACA7, SPACA9, SPAG1, SPAG17, SPAG4, SPAG5, SPAG6, SPAM1, SPARCL1, SPAST, SPATA20, SPATA31A7, SPATA6L, SPATA7, SPATA9, SPEF1, SPEF2, SPG21, SPINK2, SPINK5, SPMAP2, SPOCK3, SPON2, SPP1, SPTSSA, SRD5A1, SRI, SRPX, SS18L1, SSPN, SSR1, ST13, ST6GALNAC5, STAB2, STAG2, STAP1, STARD10, STARD13, STAT4, STAT5A, STAU2, STEAP4, STING1, STK11, STK3, STK31, STK36, STK38L, STPG1, STRADA, STRBP, STX17, STX2, SUMF1, SUN1, SUPT7L, SURF2, SUV39H1, SYCP2, SYK, SYN3, SYNDIG1, SYNDIG1L, SYNGR4, SYNJ2BP, SYPL1, SYT5, TACC3, TAF11, TAF13, TAF4, TAF5, TAMALIN, TAPT1, TAS1R1, TBC1D16, TBC1D23, TBC1D28, TBC1D8B, TBC1D9, TBCCD1, TBPL1, TBXA2R, TCAP, TCEA3, TCEAL1, TCEAL4, TCEAL9, TCEANC2, TCFL5, TCP10L, TCP11, TDP1, TDRD9, TDRKH, TEC, TEFM, TEKT1, TEKT2, TENT4B, TENT5A, TENT5C, TES, TESMIN, TFB2M, TFE3, TGFB1I1, TGFB2, TGFB3, TGFBR1, TGFBR3, TGM4, TGM7, THAP10, THAP2, THNSL2, THUMPD3, TICAM1, TIMD4, TIMM21, TIMM8A, TIMP1, TIPE1, TLCD3B, TLNRD1, TLR1, TLR7, TM6SF1, TMC5, TMC7, TMEFF1, TMEM100, TMEM106A, TMEM125, TMEM132C, TMEM135, TMEM144, TMEM150C, TMEM158, TMEM187, TMEM190, TMEM267, TMEM273, TMEM33, TMEM35A, TMEM38B, TMEM40, TMEM41A, TMEM41B, TMEM43, TMEM47, TMEM51, TMEM62, TMEM63B, TMEM70, TMEM81, TMF1, TMPO, TMPRSS15, TMPRSS6, TMPRSS7, TMSB10, TMSB4Y, TNFAIP1, TNFAIP2, TNFAIP6, TNFSF13B, TNIP1, TNIP3, TNKS, TNMD, TNNT3, TNP1, TNP2, TNRC6A, TNS1, TOB2, TOM1L1, TOMM70, TOP6BL, TOR1A, TOR1AIP1, TOR4A, TP53I3, TP53RK, TP53TG5, TPD52L1, TPGS2, TPM4, TPMT, TPP2, TPPP, TPX2, TRAF1, TRAF2, TRAF3IP3, TRAF5, TRAPPC2, TRAPPC8, TREML2, TRERF1, TRIAP1, TRIM17, TRIM21, TRIM35, TRIM36, TRIM8, TRIP13, TRIP6, TRIQK, TRMT1L, TRMT5, TRMT61A, TRO, TRPM1, TRPM7, TRUB1, TSC22D2, TSGA10, TSGA13, TSHZ2, TSKS, TSLP, TSNAXIP1, TSPAN6, TSPAN8, TSPO, TSR2, TSSK2, TSSK3, TTBK2, TTC12, TTC21A, TTC39A, TTK, TTLL5, TTLL7, TUBA8, TUBB1, TUBE1, TUBGCP4, TULP2, TUT7, TWF1, TWIST1, TXN, TXNIP, TXNL4B, TYMS, TYR, UACA, UBA6, UBE2A, UBE2B, UBE2K, UBE2S, UBE2T, UBE3B, UBIAD1, UBXN1, UBXN10, UCHL1, UCK2, UGCG, UGT2A1, ULK4, UMPS, UNC5B, UNC5D, UPF3A, USP13, USP2, USP25, USP29, USP32, USP36, USP38, USP48, USP9Y, VASN, VAV3, VEGFB, VGF, VGLL3, VIPR1, VKORC1, VMA22, VOPP1, VPREB3, VPS13A, VPS26C, VPS37A, VRK3, VSIG10L, VTN, VWA5A, WARS1, WASF3, WDFY1, WDR1, WDR20, WDR45B, WDR54, WDR62, WDR82, WEE1, WHRN, WIPF3, WNK4, WNT3, WNT7A, WRAP73, WTAP, XPNPEP3, XPO7, XRCC2, XRCC4, YBEY, YBX1, YPEL1, YTHDF3, YWHAB, ZBBX, ZBTB25, ZBTB38, ZBTB9, ZC2HC1C, ZC3H13, ZC3H14, ZC3H7B, ZCCHC18, ZCCHC24, ZDHHC13, ZFAND1, ZFAND4, ZFHX4, ZFP36, ZFP41, ZFR2, ZFYVE1, ZFYVE26, ZHX1, ZMIZ2, ZMYM3, ZMYND10, ZMYND12, ZMYND15, ZNF124, ZNF148, ZNF20, ZNF222, ZNF226, ZNF239, ZNF285, ZNF286A, ZNF292, ZNF35, ZNF354C, ZNF385D, ZNF471, ZNF503, ZNF516, ZNF536, ZNF555, ZNF557, ZNF563, ZNF565, ZNF567, ZNF596, ZNF599, ZNF611, ZNF614, ZNF616, ZNF649, ZNF669, ZNF682, ZNF688, ZNF689, ZNF746, ZNF770, ZNF805, ZNF821, ZPBP, ZPR1, ZRANB1, ZRANB2, ZXDB
